Paper: PMC12591103
Gene lists read by software from the paper's tables and supplementary files (Rummagene). Names were converted to human gene symbols, whatever the organism studied; row order is not kept.

Column: ADVS-12-e01041-s001.docx-7-Gene
Genes (14): ATP6V1D COX6B1 CXCL10 IL6 IRF3 MFN1 MFN2 NDUFA2 NDUFA3 NDUFA6 SDHC STING1 TBK1 UQCRC2
